Gene lists read by software from the paper's tables and supplementary files (Rummagene). Names were converted to human gene symbols, whatever the organism studied; row order is not kept.

Genes (14): A4GALT B3GALNT1 B3GALT5 FUT1 FUT2 FUT9 GBGT1 GLA HEXA HEXB NAGA ST3GAL1 ST3GAL2 ST8SIA1
Column: Table2.xlsx-Sheet1-Glycosphingolipid_biosynthesis_globo_series

Genes (15): B3GNT2 B3GNT7 B4GALT1 B4GALT2 B4GALT3 B4GALT4 B4GAT1 CHST1 CHST2 CHST4 CHST6 FUT8 ST3GAL1 ST3GAL2 ST3GAL3
Column: Table2.xlsx-Sheet1-Glycosaminoglycan_biosynthesis_keratan_sulfate

Genes (129): ATP12A ATP4A ATP4B ATP5F1A ATP5F1B ATP5F1C ATP5F1D ATP5F1E ATP5MC1 ATP5MC2 ATP5MC3 ATP5ME ATP5MF ATP5MG ATP5PB ATP5PD ATP5PF ATP5PO ATP6AP1 ATP6V0A1 ATP6V0A2 ATP6V0A4 ATP6V0B ATP6V0C ATP6V0D1 ATP6V0D2 ATP6V0E1 ATP6V0E2 ATP6V1A ATP6V1B1 ATP6V1B2 ATP6V1C1 ATP6V1C2 ATP6V1D ATP6V1E1 ATP6V1E2 ATP6V1F ATP6V1G1 ATP6V1G2 ATP6V1G3 ATP6V1H COX10 COX11 COX15 COX17 COX4I1 COX4I2 COX5A COX5B COX6A1 COX6A2 COX6B1 COX6B2 COX6C COX7A1 COX7A2 COX7A2L COX7B COX7B2 COX7C COX8A COX8C COXFA4 COXFA4L2 CYC1 LHPP MT-ATP6 MT-ATP8 MT-CO1 MT-CO2 MT-CO3 MT-CYB MT-ND1 MT-ND2 MT-ND3 MT-ND4 MT-ND4L MT-ND5 MT-ND6 NDUFA1 NDUFA10 NDUFA11 NDUFA2 NDUFA3 NDUFA5 NDUFA6 NDUFA7 NDUFA8 NDUFA9 NDUFAB1 NDUFB1 NDUFB10 NDUFB2 NDUFB3 NDUFB4 NDUFB5 NDUFB6 NDUFB7 NDUFB8 NDUFB9 NDUFC1 NDUFC2 NDUFS1 NDUFS2 NDUFS3 NDUFS4 NDUFS5 NDUFS6 NDUFS7 NDUFS8 NDUFV1 NDUFV2 NDUFV3 PPA1 PPA2 SDHA SDHB SDHC SDHD TCIRG1 UQCR10 UQCR11 UQCRB UQCRC1 UQCRC2 UQCRFS1 UQCRH UQCRHL UQCRQ
Column: Table2.xlsx-Sheet1-Oxidative_phosphorylation

Genes (159): ADA ADCY1 ADCY10 ADCY2 ADCY3 ADCY4 ADCY5 ADCY6 ADCY7 ADCY8 ADCY9 ADK ADPRM ADSL ADSS1 ADSS2 AK1 AK2 AK4 AK5 AK7 ALLC AMPD1 AMPD2 AMPD3 APRT ATIC CANT1 DCK DGUOK ENPP1 ENPP3 ENTPD1 ENTPD2 ENTPD3 ENTPD4 ENTPD5 ENTPD6 ENTPD8 FHIT GART GDA GMPR GMPR2 GMPS GUCY1A1 GUCY1A2 GUCY1B1 GUCY2C GUCY2D GUCY2F GUK1 HPRT1 IMPDH1 IMPDH2 ITPA NME1 NME1-NME2 NME2 NME3 NME4 NME5 NME6 NME7 NPR1 NPR2 NT5C NT5C1A NT5C1B NT5C2 NT5C3A NT5E NT5M NUDT2 NUDT5 NUDT9 PAICS PAPSS1 PAPSS2 PDE10A PDE11A PDE1A PDE1B PDE1C PDE2A PDE3A PDE3B PDE4A PDE4B PDE4C PDE4D PDE5A PDE6A PDE6B PDE6C PDE6D PDE6G PDE6H PDE7A PDE7B PDE8A PDE8B PDE9A PFAS PKLR PKM PNP PNPT1 POLA1 POLA2 POLD1 POLD2 POLD3 POLD4 POLE POLE2 POLE3 POLE4 POLR1A POLR1B POLR1C POLR1D POLR1E POLR1H POLR2A POLR2B POLR2C POLR2D POLR2E POLR2F POLR2G POLR2H POLR2I POLR2J POLR2J2 POLR2J3 POLR2K POLR2L POLR3A POLR3B POLR3C POLR3D POLR3F POLR3G POLR3GL POLR3H POLR3K PPAT PRIM1 PRIM2 PRPS1 PRPS1L1 PRPS2 PRUNE1 RRM1 RRM2 RRM2B URAD XDH
Column: Table2.xlsx-Sheet1-Purine_metabolism

Genes (62): ACSS1 ACSS2 ADH1A ADH1B ADH1C ADH4 ADH5 ADH6 ADH7 AKR1A1 ALDH1A3 ALDH1B1 ALDH2 ALDH3A1 ALDH3A2 ALDH3B1 ALDH3B2 ALDH7A1 ALDH9A1 ALDOA ALDOB ALDOC BPGM DLAT DLD ENO1 ENO2 ENO3 FBP1 FBP2 G6PC1 G6PC2 GALM GAPDH GCK GPI HK1 HK2 HK3 LDHA LDHAL6A LDHAL6B LDHB LDHC PCK1 PCK2 PDHA1 PDHA2 PDHB PFKL PFKM PFKP PGAM1 PGAM2 PGAM4 PGK1 PGK2 PGM1 PGM2 PKLR PKM TPI1
Column: Table2.xlsx-Sheet1-Glycolysis_gluconeogenesis

Genes (46): ALG1 ALG10 ALG10B ALG11 ALG12 ALG13 ALG14 ALG2 ALG3 ALG5 ALG6 ALG8 ALG9 B4GALT1 B4GALT2 B4GALT3 DAD1 DDOST DOLPP1 DPAGT1 DPM1 DPM2 DPM3 FUT8 GANAB MAN1A1 MAN1A2 MAN1B1 MAN1C1 MAN2A1 MAN2A2 MGAT1 MGAT2 MGAT3 MGAT4A MGAT4B MGAT5 MGAT5B MOGS RFT1 RPN1 RPN2 ST6GAL1 STT3A STT3B TUSC3
Column: Table2.xlsx-Sheet1-N_glycan_biosynthesis

Genes (38): ALG1 ALG11 ALG12 ALG13 ALG14 ALG2 ALG3 ALG9 B4GALNT3 B4GALNT4 B4GALT1 B4GALT2 B4GALT3 CHST8 CHST9 DAD1 DDOST FUT8 HEXA HEXB HEXD MAN1A1 MAN1A2 MAN1C1 MAN2A1 MAN2A2 MGAT1 MGAT2 MGAT4A MGAT4B MGAT4C MGAT4D RPN1 RPN2 ST3GAL3 STT3A STT3B TUSC3
Column: Table2.xlsx-Sheet1-Various_types_of_N-glycan_biosynthesis

Genes (22): ACAA1 ACOT1 ACOT2 ACOT4 ACOT7 ACOX1 ACOX3 BAAT ELOVL2 ELOVL5 ELOVL6 FADS1 FADS2 HACD1 HACD2 HADHA HSD17B12 PECR SCD SCD5 TECR YOD1
Column: Table2.xlsx-Sheet1-Biosynthesis_of_unsaturated_fatty_acids

Genes (24): AOX1 BST1 CD38 ENPP1 ENPP3 NADK NADSYN1 NAMPT NMNAT1 NMNAT2 NMNAT3 NMRK1 NNMT NNT NT5C NT5C1A NT5C1B NT5C2 NT5C3A NT5E NT5M NUDT12 PNP QPRT
Column: Table2.xlsx-Sheet1-Nicotinate_and_nicotinamide_metabolism

Genes (6): AOX1 PDXK PDXP PHOSPHO2 PNPO PSAT1
Column: Table2.xlsx-Sheet1-Vitamin_B6_metabolism

Genes (34): ADI1 AHCY AHCYL1 AHCYL2 AMD1 APIP BHMT CBS CDO1 CTH DNMT1 DNMT3A DNMT3B DNMT3L ENOPH1 GOT1 GOT2 IL4I1 LDHA LDHAL6A LDHAL6B LDHB LDHC MAT1A MAT2A MAT2B MPST MTAP MTR SDS SMS SRM TAT TRDMT1
Column: Table2.xlsx-Sheet1-Cysteine_and_methionine_metabolism

Genes (21): ARSB GALNS GLB1 GNS GUSB HEXA HEXB HGSNAT HPSE HPSE2 HS3ST3A1 HS3ST3B1 HYAL1 HYAL2 HYAL3 HYAL4 IDS IDUA NAGLU SGSH SPAM1
Column: Table2.xlsx-Sheet1-Glycosaminoglycan_degradation

Genes (26): AKR1B1 B4GALT1 B4GALT2 G6PC1 G6PC2 GAA GALE GALK1 GALK2 GALT GANC GCK GLA GLB1 HK1 HK2 HK3 LALBA LCT MGAM PFKL PFKM PFKP PGM1 PGM2 UGP2
Column: Table2.xlsx-Sheet1-Galactose_metabolism

Genes (15): B3GALT4 B4GALNT1 GLB1 HEXA HEXB SLC33A1 ST3GAL1 ST3GAL2 ST3GAL5 ST6GALNAC3 ST6GALNAC4 ST6GALNAC5 ST6GALNAC6 ST8SIA1 ST8SIA5
Column: Table2.xlsx-Sheet1-Glycosphingolipid_biosynthesis_ganglio_series

Genes (76): ACHE ADPRM AGPAT1 AGPAT2 AGPAT3 AGPAT4 CDIPT CDS1 CDS2 CHAT CHKA CHKB CHPT1 CRLS1 DGKA DGKB DGKD DGKE DGKG DGKH DGKI DGKQ DGKZ ETNK1 ETNK2 GNPAT GPAM GPAT2 GPAT3 GPAT4 GPD1 GPD1L GPD2 JMJD7-PLA2G4B LCAT LCLAT1 LPCAT1 LPCAT2 LPCAT3 LPCAT4 LPGAT1 LYPLA1 LYPLA2 MBOAT1 MBOAT2 MBOAT7 PCYT1A PCYT1B PCYT2 PEMT PGS1 PHOSPHO1 PISD PLA2G10 PLA2G12A PLA2G12B PLA2G15 PLA2G1B PLA2G2A PLA2G2C PLA2G2D PLA2G2E PLA2G2F PLA2G3 PLA2G4A PLA2G4B PLA2G4E PLA2G5 PLA2G6 PLD1 PLD2 PLPP1 PLPP2 PLPP3 PTDSS1 PTDSS2
Column: Table2.xlsx-Sheet1-Glycerophospholipid_metabolism

Genes (16): AGA ENGASE FUCA1 FUCA2 GBA1 GLB1 HEXA HEXB MAN2B1 MAN2B2 MAN2C1 MANBA NEU1 NEU2 NEU3 NEU4
Column: Table2.xlsx-Sheet1-Other_glycan_degradation

Genes (10): ADO BAAT CDO1 CSAD GAD1 GAD2 GGT1 GGT5 GGT6 GGT7
Column: Table2.xlsx-Sheet1-Taurine_and_hypotaurine_metabolism

Genes (32): ABAT ACY3 ADSL ADSS1 ADSS2 AGXT AGXT2 ALDH4A1 ALDH5A1 ASL ASNS ASPA ASS1 CAD CPS1 DDO GAD1 GAD2 GFPT1 GFPT2 GLS GLS2 GLUD1 GLUD2 GLUL GOT1 GOT2 GPT GPT2 IL4I1 NIT2 PPAT
Column: Table2.xlsx-Sheet1-Alanine_aspartate_and_glutamate_metabolism

Genes (16): BCAT1 BCAT2 COASY DPYD DPYS ENPP1 ENPP3 PANK1 PANK2 PANK3 PANK4 PPCDC PPCS UPB1 VNN1 VNN2
Column: Table2.xlsx-Sheet1-Pantothenate_and_coa_biosynthesis

Genes (50): ANPEP G6PD GCLC GCLM GGCT GGT1 GGT5 GGT6 GGT7 GPX1 GPX2 GPX3 GPX4 GPX5 GPX6 GPX7 GSR GSS GSTA1 GSTA2 GSTA3 GSTA4 GSTA5 GSTK1 GSTM1 GSTM2 GSTM3 GSTM4 GSTM5 GSTO1 GSTO2 GSTP1 GSTT1 GSTT2 GSTZ1 IDH1 IDH2 LAP3 MGST1 MGST2 MGST3 ODC1 OPLAH PGD RRM1 RRM2 RRM2B SMS SRM TXNDC12
Column: Table2.xlsx-Sheet1-Glutathione_metabolism

Genes (58): AKR1C3 ALOX12 ALOX12B ALOX15 ALOX15B ALOX5 CBR1 CBR3 CYP2B6 CYP2C18 CYP2C19 CYP2C8 CYP2C9 CYP2E1 CYP2J2 CYP2U1 CYP4A11 CYP4A22 CYP4F2 CYP4F3 EPHX2 GGT1 GGT5 GGT6 GGT7 GPX1 GPX2 GPX3 GPX4 GPX5 GPX6 GPX7 HPGDS JMJD7-PLA2G4B LTA4H LTC4S PLA2G10 PLA2G12A PLA2G12B PLA2G1B PLA2G2A PLA2G2C PLA2G2D PLA2G2E PLA2G2F PLA2G3 PLA2G4A PLA2G4B PLA2G4E PLA2G5 PLA2G6 PTGDS PTGES PTGES2 PTGIS PTGS1 PTGS2 TBXAS1
Column: Table2.xlsx-Sheet1-Arachidonic_acid_metabolism

Genes (98): AK3 CAD CANT1 CDA CMPK1 CMPK2 CTPS1 CTPS2 DCK DCTD DHODH DPYD DPYS DTYMK DUT ENTPD1 ENTPD3 ENTPD4 ENTPD5 ENTPD6 ENTPD8 ITPA NME1 NME1-NME2 NME2 NME3 NME4 NME5 NME6 NME7 NT5C NT5C1A NT5C1B NT5C2 NT5C3A NT5E NT5M NUDT2 PNP PNPT1 POLA1 POLA2 POLD1 POLD2 POLD3 POLD4 POLE POLE2 POLE3 POLE4 POLR1A POLR1B POLR1C POLR1D POLR1E POLR1H POLR2A POLR2B POLR2C POLR2D POLR2E POLR2F POLR2G POLR2H POLR2I POLR2J POLR2J2 POLR2J3 POLR2K POLR2L POLR3A POLR3B POLR3C POLR3D POLR3F POLR3G POLR3GL POLR3H POLR3K PRIM1 PRIM2 RRM1 RRM2 RRM2B TK1 TK2 TXNRD1 TXNRD2 TYMP TYMS UCK1 UCK2 UCKL1 UMPS UPB1 UPP1 UPP2 UPRT
Column: Table2.xlsx-Sheet1-Pyrimidine_metabolism

Genes (32): ABAT ACACA ACACB ACADM ACAT1 ACAT2 ACSS1 ACSS2 ACSS3 ALDH1B1 ALDH2 ALDH3A2 ALDH6A1 ALDH7A1 ALDH9A1 ECHS1 EHHADH HADHA HIBCH LDHA LDHAL6A LDHAL6B LDHB LDHC MCEE MLYCD MMUT PCCA PCCB SUCLA2 SUCLG1 SUCLG2
Column: Table2.xlsx-Sheet1-Propanoate_metabolism

Genes (72): ADH1A ADH1B ADH1C ADH4 ADH5 ADH6 ADH7 ALDH1A3 ALDH3A1 ALDH3B1 ALDH3B2 AOX1 CYP1A2 CYP2A13 CYP2A6 CYP2A7 CYP2B6 CYP2C18 CYP2C19 CYP2C8 CYP2C9 CYP2D6 CYP2E1 CYP3A4 CYP3A43 CYP3A5 CYP3A7 FMO1 FMO2 FMO3 FMO4 FMO5 GSTA1 GSTA2 GSTA3 GSTA4 GSTA5 GSTK1 GSTM1 GSTM2 GSTM3 GSTM4 GSTM5 GSTO1 GSTO2 GSTP1 GSTT1 GSTT2 GSTZ1 MAOA MAOB MGST1 MGST2 MGST3 UGT1A1 UGT1A10 UGT1A3 UGT1A4 UGT1A5 UGT1A6 UGT1A7 UGT1A8 UGT1A9 UGT2A1 UGT2A3 UGT2B10 UGT2B11 UGT2B15 UGT2B17 UGT2B28 UGT2B4 UGT2B7
Column: Table2.xlsx-Sheet1-Drug_metabolism_cytochrome_p450

Genes (40): ACACA ACACB ACAT1 ACAT2 ACOT12 ACSS1 ACSS2 ACYP1 ACYP2 AKR1B1 ALDH1B1 ALDH2 ALDH3A2 ALDH7A1 ALDH9A1 DLAT DLD GLO1 GRHPR HAGH HAGHL LDHA LDHAL6A LDHAL6B LDHB LDHC LDHD MDH1 MDH2 ME1 ME2 ME3 PC PCK1 PCK2 PDHA1 PDHA2 PDHB PKLR PKM
Column: Table2.xlsx-Sheet1-Pyruvate_metabolism

Genes (30): ABHD17A ABHD17B ABHD17C ACAA2 ACOT1 ACOT2 ACOT4 ACOT7 ECHS1 ELOVL1 ELOVL2 ELOVL3 ELOVL4 ELOVL5 ELOVL6 ELOVL7 HACD1 HACD2 HACD3 HACD4 HADH HADHA HADHB HSD17B12 MECR PPT1 PPT2 TECR THEM4 THEM5
Column: Table2.xlsx-Sheet1-Fatty_acid_elongation

Genes (27): ALDOA ALDOB ALDOC DERA FBP1 FBP2 G6PD GPI H6PD PFKL PFKM PFKP PGD PGLS PGM1 PGM2 PRPS1 PRPS1L1 PRPS2 RBKS RPE RPEL1 RPIA TALDO1 TKT TKTL1 TKTL2
Column: Table2.xlsx-Sheet1-Pentose_phosphate_pathway

Genes (44): AMDHD2 CHIA CHIT1 CMAS CYB5R1 CYB5R3 FCSK FPGT GALE GALK1 GALK2 GALT GCK GFPT1 GFPT2 GFUS GMDS GMPPA GMPPB GNE GNPDA1 GNPDA2 GNPNAT1 GPI HEXA HEXB HK1 HK2 HK3 MPI NAGK NANP NANS NPL PGM1 PGM2 PGM3 PMM1 PMM2 RENBP UAP1 UGDH UGP2 UXS1
Column: Table2.xlsx-Sheet1-Amino_sugar_and_nucleotide_sugar_metabolism

Genes (16): ACO1 ACO2 AFMID CS GLYCTK GRHPR HAO1 HAO2 HYI MDH1 MDH2 MTHFD1 MTHFD1L MTHFD2 MTHFD2L PGP
Column: Table2.xlsx-Sheet1-Glyoxylate_and_dicarboxylate_metabolism

Genes (11): ALPG ALPI ALPL ALPP DHFR FPGS GCH1 GGH PTS QDPR SPR
Column: Table2.xlsx-Sheet1-Folate_biosynthesis

Genes (15): ACP1 AK1 AK2 AK4 AK5 AK7 AK8 ALPG ALPI ALPL ALPP NFS1 NTPCR THTPA TPK1
Column: Table2.xlsx-Sheet1-Thiamine_metabolism

Genes (41): ALAD ALAS1 ALAS2 BLVRA BLVRB COX10 COX15 CP CPOX EARS2 EPRS1 FECH FTH1 FTMT GUSB HCCS HMBS HMOX1 HMOX2 MMAB PPOX UGT1A1 UGT1A10 UGT1A3 UGT1A4 UGT1A5 UGT1A6 UGT1A7 UGT1A8 UGT1A9 UGT2A1 UGT2A3 UGT2B10 UGT2B11 UGT2B15 UGT2B17 UGT2B28 UGT2B4 UGT2B7 UROD UROS
Column: Table2.xlsx-Sheet1-Porphyrin_and_chlorophyll_metabolism

Genes (30): ACLY ACO1 ACO2 CS DLAT DLD DLST FH IDH1 IDH2 IDH3A IDH3B IDH3G MDH1 MDH2 OGDH OGDHL PC PCK1 PCK2 PDHA1 PDHA2 PDHB SDHA SDHB SDHC SDHD SUCLA2 SUCLG1 SUCLG2
Column: Table2.xlsx-Sheet1-Citrate_cycle_tca_cycle

Genes (42): ADH1A ADH1B ADH1C ADH4 ADH5 ADH6 ADH7 ALDH1A3 ALDH3A1 ALDH3B1 ALDH3B2 AOC2 AOC3 AOX1 BUD23 COMT DBH DCT DDC FAH GOT1 GOT2 GSTZ1 HEMK1 HGD HPD IL4I1 LCMT1 LCMT2 MAOA MAOB METTL2B METTL6 MIF NAA80 PNMT TAT TH TPO TRMT11 TYR TYRP1
Column: Table2.xlsx-Sheet1-Tyrosine_metabolism

Genes (18): ALDH1A3 ALDH3A1 ALDH3B1 ALDH3B2 AOC2 AOC3 DDC GOT1 GOT2 HPD IL4I1 MAOA MAOB MIF NAA80 PAH PRDX6 TAT
Column: Table2.xlsx-Sheet1-Phenylalanine_metabolism

Genes (34): AKR1B1 AKR1B10 ALDOA ALDOB ALDOC FBP1 FBP2 FCSK FPGT GFUS GMDS GMPPA GMPPB HK1 HK2 HK3 KHK MPI MTMR1 MTMR2 MTMR6 MTMR7 PFKFB1 PFKFB2 PFKFB3 PFKFB4 PFKL PFKM PFKP PHPT1 PMM1 PMM2 SORD TPI1
Column: Table2.xlsx-Sheet1-Fructose_and_mannose_metabolism

Genes (16): ACOX2 AKR1C4 AKR1D1 AMACR BAAT CH25H CYP27A1 CYP39A1 CYP46A1 CYP7A1 CYP7B1 CYP8B1 HSD17B4 HSD3B7 SCP2 SLC27A5
Column: Table2.xlsx-Sheet1-Primary_bile_acid_biosynthesis

Genes (16): ACP1 ACP2 ACP3 ACP4 ACP5 ACP6 ENPP1 ENPP3 FLAD1 MTMR1 MTMR2 MTMR6 MTMR7 PHPT1 RFK TYR
Column: Table2.xlsx-Sheet1-Riboflavin_metabolism

Genes (10): ACAT1 ACAT2 BDH1 BDH2 HMGCL HMGCLL1 HMGCS1 HMGCS2 OXCT1 OXCT2
Column: Table2.xlsx-Sheet1-Synthesis_and_degradation_of_ketone_bodies

Genes (17): ALDH1L1 AMT ATIC DHFR FTCD GART MTFMT MTHFD1 MTHFD1L MTHFD2 MTHFD2L MTHFR MTHFS MTR SHMT1 SHMT2 TYMS
Column: Table2.xlsx-Sheet1-One_carbon_pool_by_folate

Genes (17): ALDH3A1 ALDH3B1 ALDH3B2 AOC2 AOC3 DDC GLYAT GOT1 GOT1L1 GOT2 HPD IL4I1 MAOA MAOB MIF PAH TAT
Column: Table2.xlsx-Sheet1-Phenylalanine_tyrosine_and_tryptophan_biosynthesis

Genes (6): CYP1A2 CYP2A6 CYP2A7 NAT1 NAT2 XDH
Column: Table2.xlsx-Sheet1-Caffeine_metabolism

Genes (31): AGXT AGXT2 ALAS1 ALAS2 AMT AOC2 AOC3 BHMT CBS CHDH CTH DAO DLD DMGDH GAMT GATM GCAT GLDC GLYCTK GNMT MAOA MAOB PHGDH PIPOX PSAT1 PSPH SARDH SDS SHMT1 SHMT2 SRR
Column: Table2.xlsx-Sheet1-Glycine_serine_and_threonine_metabolism

Genes (13): ACACA ACACB ACSBG1 ACSBG2 ACSL1 ACSL3 ACSL4 ACSL5 ACSL6 FASN MCAT OXSM PMCH
Column: Table2.xlsx-Sheet1-Fatty_acid_biosynthesis

Genes (6): CEPT1 CHPT1 PCYT1A PCYT1B PCYT2 SELENOI
Column: Table2.xlsx-Sheet1-Phosphonate_and_phosphinate_metabolism

Genes (17): CEL CYP27B1 CYP51A1 DHCR24 DHCR7 EBP FDFT1 HSD17B7 LIPA LSS MSMO1 NSDHL SC5D SOAT1 SOAT2 SQLE TM7SF2
Column: Table2.xlsx-Sheet1-Steroid_biosynthesis

Genes (19): ACOX1 ACOX3 FADS2 JMJD7-PLA2G4B PLA2G10 PLA2G12A PLA2G12B PLA2G1B PLA2G2A PLA2G2C PLA2G2D PLA2G2E PLA2G2F PLA2G3 PLA2G4A PLA2G4B PLA2G4E PLA2G5 PLA2G6
Column: Table2.xlsx-Sheet1-Alpha_linolenic_acid_metabolism

Genes (52): AGL AMY1A AMY1B AMY1C AMY2A AMY2B ENPP1 ENPP3 G6PC1 G6PC2 GAA GANC GBA3 GBE1 GCK GPI GUSB GYS1 GYS2 HK1 HK2 HK3 MGAM PGM1 PGM2 PGM2L1 PYGB PYGL PYGM SI TREH UGDH UGP2 UGT1A1 UGT1A10 UGT1A3 UGT1A4 UGT1A5 UGT1A6 UGT1A7 UGT1A8 UGT1A9 UGT2A1 UGT2A3 UGT2B10 UGT2B11 UGT2B15 UGT2B17 UGT2B28 UGT2B4 UGT2B7 UXS1
Column: Table2.xlsx-Sheet1-Starch_and_sucrose_metabolism

Genes (28): AKR1B1 CRYL1 DCXR DHDH GUSB RPE RPEL1 UGDH UGP2 UGT1A1 UGT1A10 UGT1A3 UGT1A4 UGT1A5 UGT1A6 UGT1A7 UGT1A8 UGT1A9 UGT2A1 UGT2A3 UGT2B10 UGT2B11 UGT2B15 UGT2B17 UGT2B28 UGT2B4 UGT2B7 XYLB
Column: Table2.xlsx-Sheet1-Pentose_and_glucuronate_interconversions

Genes (15): ACAT1 ACAT2 DHDDS FDPS GGPS1 HMGCR HMGCS1 HMGCS2 IDI1 IDI2 MVD MVK PDSS1 PDSS2 PMVK
Column: Table2.xlsx-Sheet1-Terpenoid_backbone_biosynthesis

Genes (44): ABAT ACAA1 ACAA2 ACAD8 ACADM ACADS ACADSB ACAT1 ACAT2 ALDH1B1 ALDH2 ALDH3A2 ALDH6A1 ALDH7A1 ALDH9A1 AOX1 AUH BCAT1 BCAT2 BCKDHA BCKDHB DBT DLD ECHS1 EHHADH HADH HADHA HADHB HIBADH HIBCH HMGCL HMGCS1 HMGCS2 HSD17B10 IL4I1 IVD MCCC1 MCCC2 MCEE MMUT OXCT1 OXCT2 PCCA PCCB
Column: Table2.xlsx-Sheet1-Valine_leucine_and_isoleucine_degradation

Genes (40): AADAT AANAT ACAT1 ACAT2 ACMSD AFMID ALDH1B1 ALDH2 ALDH3A2 ALDH7A1 ALDH9A1 AOC1 AOX1 ASMT CAT CYP1A1 CYP1A2 CYP1B1 DDC ECHS1 EHHADH GCDH HAAO HADH HADHA IDO1 IDO2 IL4I1 INMT KMO KYNU MAOA MAOB OGDH OGDHL TDO2 TPH1 TPH2 WARS1 WARS2
Column: Table2.xlsx-Sheet1-Tryptophan_metabolism

Genes (25): DPM2 GPAA1 GPLD1 PGAP1 PIGA PIGB PIGC PIGF PIGG PIGH PIGK PIGL PIGM PIGN PIGO PIGP PIGQ PIGS PIGT PIGU PIGV PIGW PIGX PIGY PIGZ
Column: Table2.xlsx-Sheet1-Glycosylphosphatidylinositol_gpi_anchor_biosynthesis

Genes (29): ACY3 ALDH1A3 ALDH1B1 ALDH2 ALDH3A1 ALDH3A2 ALDH3B1 ALDH3B2 ALDH7A1 ALDH9A1 AMDHD1 AOC1 ASPA BUD23 CNDP1 DDC FTCD HAL HDC HEMK1 HNMT LCMT1 LCMT2 MAOA MAOB METTL2B METTL6 TRMT11 UROC1
Column: Table2.xlsx-Sheet1-Histidine_metabolism

Genes (25): ALDH1B1 ALDH2 ALDH3A2 ALDH7A1 ALDH9A1 MIOX UGDH UGT1A1 UGT1A10 UGT1A3 UGT1A4 UGT1A5 UGT1A6 UGT1A7 UGT1A8 UGT1A9 UGT2A1 UGT2A3 UGT2B10 UGT2B11 UGT2B15 UGT2B17 UGT2B28 UGT2B4 UGT2B7
Column: Table2.xlsx-Sheet1-Ascorbate_and_aldarate_metabolism

Genes (29): AKR1B10 ALOX15 CYP1A2 CYP2C18 CYP2C19 CYP2C8 CYP2C9 CYP2E1 CYP2J2 CYP3A4 CYP3A43 CYP3A5 CYP3A7 JMJD7-PLA2G4B PLA2G10 PLA2G12A PLA2G12B PLA2G1B PLA2G2A PLA2G2C PLA2G2D PLA2G2E PLA2G2F PLA2G3 PLA2G4A PLA2G4B PLA2G4E PLA2G5 PLA2G6
Column: Table2.xlsx-Sheet1-Linoleic_acid_metabolism

Genes (51): CDA CES1 CES2 CES5A CYP2A13 CYP2A6 CYP2A7 CYP3A4 CYP3A43 CYP3A5 CYP3A7 DPYD DPYS GMPS GUSB HPRT1 IMPDH1 IMPDH2 ITPA NAT1 NAT2 TK1 TK2 TPMT TYMP UCK1 UCK2 UCKL1 UGT1A1 UGT1A10 UGT1A3 UGT1A4 UGT1A5 UGT1A6 UGT1A7 UGT1A8 UGT1A9 UGT2A1 UGT2A3 UGT2B10 UGT2B11 UGT2B15 UGT2B17 UGT2B28 UGT2B4 UGT2B7 UMPS UPB1 UPP1 UPP2 XDH
Column: Table2.xlsx-Sheet1-Drug_metabolism_other_enzymes

Genes (64): ADH1A ADH1B ADH1C ADH4 ADH5 ADH6 ADH7 ALDH1A1 ALDH1A2 AWAT2 BCO1 CYP1A1 CYP1A2 CYP26A1 CYP26B1 CYP26C1 CYP2A13 CYP2A6 CYP2A7 CYP2B6 CYP2C18 CYP2C19 CYP2C8 CYP2C9 CYP3A4 CYP3A43 CYP3A5 CYP3A7 CYP4A11 CYP4A22 DGAT1 DGAT2 DHRS3 DHRS4 DHRS4L2 DHRS9 LRAT PNPLA4 RDH10 RDH11 RDH12 RDH16 RDH5 RDH8 RETSAT RPE65 UGT1A1 UGT1A10 UGT1A3 UGT1A4 UGT1A5 UGT1A6 UGT1A7 UGT1A8 UGT1A9 UGT2A1 UGT2A3 UGT2B10 UGT2B11 UGT2B15 UGT2B17 UGT2B28 UGT2B4 UGT2B7
Column: Table2.xlsx-Sheet1-Retinol_metabolism

Genes (22): ABAT ACADM ALDH1B1 ALDH2 ALDH3A2 ALDH7A1 ALDH9A1 AOC2 AOC3 CNDP1 DPYD DPYS ECHS1 EHHADH GAD1 GAD2 HADHA HIBCH MLYCD SMS SRM UPB1
Column: Table2.xlsx-Sheet1-Beta_alanine_metabolism

Genes (34): AACS ABAT ACADS ACAT1 ACAT2 ACSM1 ACSM2A ACSM3 ACSM4 ACSM5 AKR1B10 ALDH1B1 ALDH2 ALDH3A2 ALDH5A1 ALDH7A1 ALDH9A1 BDH1 BDH2 ECHS1 EHHADH GAD1 GAD2 HADH HADHA HMGCL HMGCS1 HMGCS2 L2HGDH OXCT1 OXCT2 PDHA1 PDHA2 PDHB
Column: Table2.xlsx-Sheet1-Butanoate_metabolism

Genes (54): ACY1 AGMAT ALDH18A1 ALDH1B1 ALDH2 ALDH3A2 ALDH4A1 ALDH7A1 ALDH9A1 AMD1 AOC1 ARG1 ARG2 ASL ASS1 AZIN2 CKB CKM CKMT1A CKMT1B CKMT2 CPS1 DAO GAMT GATM GLS GLS2 GLUD1 GLUD2 GLUL GOT1 GOT2 LAP3 MAOA MAOB NAGS NOS1 NOS2 NOS3 OAT ODC1 OTC P4HA1 P4HA2 P4HA3 PRODH PRODH2 PYCR1 PYCR2 PYCR3 SAT1 SAT2 SMS SRM
Column: Table2.xlsx-Sheet1-Arginine_and_proline_metabolism

Genes (49): AGK AGPAT1 AGPAT2 AGPAT3 AGPAT4 AKR1A1 AKR1B1 ALDH1B1 ALDH2 ALDH3A2 ALDH7A1 ALDH9A1 AWAT2 CEL DGAT1 DGAT2 DGKA DGKB DGKD DGKE DGKG DGKH DGKI DGKQ DGKZ GK GK2 GLA GLYCTK GPAM GPAT2 GPAT3 GPAT4 LCLAT1 LIPC LIPF LIPG LPL MBOAT1 MBOAT2 MGLL PLPP1 PLPP2 PLPP3 PNLIP PNLIPRP1 PNLIPRP2 PNPLA3 TKFC
Column: Table2.xlsx-Sheet1-Glycerolipid_metabolism

Genes (11): COQ2 COQ3 COQ5 COQ6 COQ7 GGCX HPD NQO1 TAT VKORC1 VKORC1L1
Column: Table2.xlsx-Sheet1-Ubiquinone_and_other_terpenoid-quinone_biosynthesis

Genes (42): ACAA1 ACAA2 ACADL ACADM ACADS ACADSB ACADVL ACAT1 ACAT2 ACOX1 ACOX3 ACSBG1 ACSBG2 ACSL1 ACSL3 ACSL4 ACSL5 ACSL6 ADH1A ADH1B ADH1C ADH4 ADH5 ADH6 ADH7 ALDH1B1 ALDH2 ALDH3A2 ALDH7A1 ALDH9A1 CPT1A CPT1B CPT1C CPT2 ECHS1 ECI1 ECI2 EHHADH GCDH HADH HADHA HADHB
Column: Table2.xlsx-Sheet1-Fatty_acid_degradation

Genes (42): ACAA1 ACAA2 ACADL ACADM ACADS ACADSB ACADVL ACAT1 ACAT2 ACOX1 ACOX3 ACSL1 ACSL3 ACSL4 ACSL5 ACSL6 ADH1A ADH1B ADH1C ADH4 ADH5 ADH6 ADH7 ALDH1B1 ALDH2 ALDH3A2 ALDH7A1 ALDH9A1 CPT1A CPT1B CPT1C CPT2 CYP4A11 CYP4A22 ECHS1 ECI1 ECI2 EHHADH GCDH HADH HADHA HADHB
Column: Table2.xlsx-Sheet1-Fatty_acid_metabolism

Genes (55): AKR1C1 AKR1C2 AKR1C3 AKR1C4 AKR1D1 COMT CYP11A1 CYP11B1 CYP11B2 CYP17A1 CYP19A1 CYP1A1 CYP1B1 CYP21A2 CYP3A4 CYP3A43 CYP3A5 CYP3A7 CYP7A1 CYP7B1 HSD11B1 HSD11B2 HSD17B1 HSD17B12 HSD17B2 HSD17B3 HSD17B6 HSD17B7 HSD17B8 HSD3B1 HSD3B2 SRD5A1 SRD5A2 SRD5A3 STS SULT1E1 SULT2B1 UGT1A1 UGT1A10 UGT1A3 UGT1A4 UGT1A5 UGT1A6 UGT1A7 UGT1A8 UGT1A9 UGT2A1 UGT2A3 UGT2B10 UGT2B11 UGT2B15 UGT2B17 UGT2B28 UGT2B4 UGT2B7
Column: Table2.xlsx-Sheet1-Steroid_hormone_biosynthesis

Genes (70): ADH1A ADH1B ADH1C ADH4 ADH5 ADH6 ADH7 AKR1C1 AKR1C2 AKR1C3 AKR1C4 ALDH1A3 ALDH3A1 ALDH3B1 ALDH3B2 CYP1A1 CYP1A2 CYP1B1 CYP2B6 CYP2C18 CYP2C19 CYP2C8 CYP2C9 CYP2E1 CYP2F1 CYP2S1 CYP3A4 CYP3A43 CYP3A5 CYP3A7 DHDH EPHX1 GSTA1 GSTA2 GSTA3 GSTA4 GSTA5 GSTK1 GSTM1 GSTM2 GSTM3 GSTM4 GSTM5 GSTO1 GSTO2 GSTP1 GSTT1 GSTT2 GSTZ1 MGST1 MGST2 MGST3 UGT1A1 UGT1A10 UGT1A3 UGT1A4 UGT1A5 UGT1A6 UGT1A7 UGT1A8 UGT1A9 UGT2A1 UGT2A3 UGT2B10 UGT2B11 UGT2B15 UGT2B17 UGT2B28 UGT2B4 UGT2B7
Column: Table2.xlsx-Sheet1-Metabolism_of_xenobiotics_by_cytochrome_p450

Genes (22): ABHD14A-ACY1 ACY1 ARG1 ARG2 ASL ASS1 CPS1 GLS GLS2 GLUD1 GLUD2 GLUL GOT1 GOT1L1 GOT2 GPT GPT2 NAGS NOS1 NOS2 NOS3 OTC
Column: Table2.xlsx-Sheet1-Arginine_biosynthesis

Genes (5): GCK HK1 HK2 HK3 HKDC1
Column: Table2.xlsx-Sheet1-Neomycin_kanamycin_and_gentamicin_biosynthesis

Genes (22): B3GALT6 B3GAT1 B3GAT2 B3GAT3 B4GALT7 CHPF CHPF2 CHST11 CHST12 CHST13 CHST14 CHST15 CHST3 CHST7 CHSY1 CHSY3 CSGALNACT1 CSGALNACT2 DSE UST XYLT1 XYLT2
Column: Table2.xlsx-Sheet1-Glycosaminoglycan_biosynthesis_chondroitin_sulfate

Genes (33): AGPS CHPT1 ENPP2 ENPP6 JMJD7-PLA2G4B LPCAT1 LPCAT2 LPCAT4 PAFAH1B1 PAFAH1B2 PAFAH1B3 PAFAH2 PLA2G10 PLA2G12A PLA2G12B PLA2G1B PLA2G2A PLA2G2C PLA2G2D PLA2G2E PLA2G2F PLA2G3 PLA2G4A PLA2G4B PLA2G4E PLA2G5 PLA2G6 PLA2G7 PLD1 PLD2 PLPP1 PLPP2 PLPP3
Column: Table2.xlsx-Sheet1-Ether_lipid_metabolism

Genes (44): AADAT AASDH AASDHPPT AASS ACAT1 ACAT2 ALDH1B1 ALDH2 ALDH3A2 ALDH7A1 ALDH9A1 ASH1L BBOX1 DLST DOT1L ECHS1 EHHADH EHMT1 EHMT2 GCDH HADH HADHA KMT5A KMT5B KMT5C NSD1 NSD2 NSD3 OGDH OGDHL PIPOX PLOD1 PLOD2 PLOD3 SETD1A SETD1B SETD2 SETD7 SETDB1 SETDB2 SETMAR SUV39H1 SUV39H2 TMLHE
Column: Table2.xlsx-Sheet1-Lysine_degradation

Genes (13): BPNT1 CHST11 CHST12 CHST13 PAPSS1 PAPSS2 SULT1A1 SULT1A2 SULT1A3 SULT1A4 SULT1E1 SULT2B1 SUOX
Column: Table2.xlsx-Sheet1-Sulfur_metabolism

Genes (17): CTH INMT KYAT1 KYAT3 MARS1 MARS2 MTR PAPSS1 PAPSS2 PSTK SCLY SEPHS1 SEPHS2 SEPSECS TXNRD1 TXNRD2 TXNRD3
Column: Table2.xlsx-Sheet1-Selenocompound_metabolism

Genes (23): B3GALNT2 B3GAT1 B3GAT2 B4GALT1 B4GALT2 B4GALT3 B4GAT1 CHST10 CRPPA FKRP FKTN FUT4 FUT9 LARGE1 LARGE2 MGAT5B POMGNT1 POMGNT2 POMK POMT1 POMT2 RXYLT1 ST3GAL3
Column: Table2.xlsx-Sheet1-Mannose_type_O-glycan_biosynthesis

Genes (30): B3GNT6 B4GALT5 C1GALT1 C1GALT1C1 C1GALT1C1L GALNT1 GALNT10 GALNT11 GALNT12 GALNT13 GALNT14 GALNT15 GALNT16 GALNT17 GALNT18 GALNT2 GALNT3 GALNT4 GALNT7 GALNT8 GALNT9 GALNTL5 GALNTL6 GCNT1 GCNT3 GCNT4 POC1B-GALNT4 ST3GAL1 ST3GAL2 ST6GALNAC1
Column: Table2.xlsx-Sheet1-Mucin_type_O-glycan_biosynthesis

Genes (39): ACER1 ACER2 ACER3 ARSA ASAH1 ASAH2 B4GALT6 CERK DEGS1 DEGS2 ENPP7 GAL3ST1 GALC GBA1 GLA GLB1 KDSR NEU1 NEU2 NEU3 NEU4 PLPP1 PLPP2 PLPP3 SGMS1 SGMS2 SGPL1 SGPP1 SGPP2 SMPD1 SMPD2 SMPD3 SMPD4 SPHK1 SPHK2 SPTLC1 SPTLC2 UGCG UGT8
Column: Table2.xlsx-Sheet1-Sphingolipid_metabolism

Genes (26): ABO B3GALT1 B3GALT2 B3GALT5 B3GNT2 B3GNT3 B3GNT4 B3GNT5 B4GALT1 B4GALT2 B4GALT3 B4GALT4 B4GAT1 FUT1 FUT2 FUT3 FUT4 FUT5 FUT6 FUT7 FUT9 GCNT2 ST3GAL3 ST3GAL4 ST3GAL6 ST8SIA1
Column: Table2.xlsx-Sheet1-Glycosphingolipid_biosynthesis_lacto_and_neolacto_series

Genes (54): ALDH6A1 CDIPT IMPA1 IMPA2 INPP1 INPP4A INPP4B INPP5A INPP5B INPP5E INPP5J INPP5K INPPL1 IPMK IPPK ISYNA1 ITPK1 ITPKA ITPKB MINPP1 MIOX OCRL PI4KA PI4KB PIK3C2A PIK3C2B PIK3C2G PIK3C3 PIK3CA PIK3CB PIK3CD PIK3CG PIKFYVE PIP4K2A PIP4K2B PIP4K2C PIP5K1A PIP5K1B PIP5K1C PLCB1 PLCB2 PLCB3 PLCB4 PLCD1 PLCD3 PLCD4 PLCE1 PLCG1 PLCG2 PLCZ1 PTEN SYNJ1 SYNJ2 TPI1
Column: Table2.xlsx-Sheet1-Inositol_phosphate_metabolism

Genes (23): AMT ASNS CA1 CA12 CA13 CA14 CA2 CA3 CA4 CA5A CA5B CA6 CA7 CA8 CA9 CPS1 CTH GLS GLS2 GLUD1 GLUD2 GLUL HAL
Column: Table2.xlsx-Sheet1-Nitrogen_metabolism

Genes (5): DGLUCY GLS GLS2 GLUD1 GLUD2
Column: Table2.xlsx-Sheet1-D-Glutamine_and_D-glutamate_metabolism

Genes (26): B3GALT6 B3GAT1 B3GAT2 B3GAT3 B4GALT7 EXT1 EXT2 EXTL1 EXTL2 EXTL3 GLCE HS2ST1 HS3ST1 HS3ST2 HS3ST3A1 HS3ST3B1 HS3ST5 HS6ST1 HS6ST2 HS6ST3 NDST1 NDST2 NDST3 NDST4 XYLT1 XYLT2
Column: Table2.xlsx-Sheet1-Glycosaminoglycan_biosynthesis_heparan_sulfate

Genes (11): BCAT1 BCAT2 IARS1 IARS2 LARS1 LARS2 PDHA1 PDHA2 PDHB VARS1 VARS2
Column: Table2.xlsx-Sheet1-Valine_leucine_and_isoleucine_biosynthesis

Paper: PMC12611666
